Paper: PMC11847679
Gene lists read by software from the paper's tables and supplementary files (Rummagene). Names were converted to human gene symbols, whatever the organism studied; row order is not kept.

Column: fped-13-1481442.nxml-Table_1-MLE; fped-13-1481442.nxml-Table_3-Group; fped-13-1481442.nxml-Table_4-Group; fped-13-1481442.nxml-Table_5-Group
Genes (6): CLIC1, PRB3, C6orf47, MSH5, BAG6, GPANK1
